Paper: PMC13540461
Source: Rummagene, which extracts columns of genes from supplementary tables. Genes are given as human symbols even where the study used another organism, and not in the table's order.

Column: v1.xml-Table_1-Target
Genes (8): CD274 DLL3 EGFR ERBB2 MSLN PSCA PTK7 ROR1
